Gene lists read by software from the paper's tables and supplementary files (Rummagene). Names were converted to human gene symbols, whatever the organism studied; row order is not kept.

Genes (11): B2M, ESR1, GAPDH, GUSB, HPRT1, MRPL19, PPIA, PSMC4, PUM1, RPLP0, TFRC
Column: 1471-2199-8-107.nxml--Gene_symbol
Caption: This aspect is of importance given the relationship between RNA integrity and expression quantitation [3**4**]  Details of gene-specific RQ-PCR assaysABLB2MGAPDHGUSBHPRT1MRPL19PPIAPSMC4PUM1RPLP0TFRCESR1

Genes (9): B2M, GAPDH, GUSB, HPRT1, MRPL19, PPIA, PSMC4, PUM1, TFRC
Column: 1471-2199-8-107.nxml--NormFinder; 1471-2199-8-107.nxml--Unnamed_3

Paper: PMC2211316
